Paper: PMC7678849 (part 6 of 8)
Source: Rummagene, which extracts columns of genes from supplementary tables. Genes are given as human symbols even where the study used another organism, and not in the table's order.

Column: 41467_2020_19579_MOESM10_ESM.xlsx-Sheet1-Unnamed_5
Caption: biological repeatability tests to investigate the genome-wide O-GlcNAc loci (Supplementary Fig. 8 and Data **7**)  Supplementary Dataset 7
Genes (1850): FAM193A, NAGK, RPL32, RAF1, ZNF584, ZNF451, POLR1B, RNH1, SREBF2, TMEM141, RAB40C, SEC61G, NQO2, DPAGT1, CLSTN2, SNW1, MB21D2, NAA40, VPS51, SMARCA4, SNX27, MECR, NUP133, ECI2, TOMM22, RALBP1, COL1A1, PPP1R13L, RPL7, REM2, ZNF776, MLLT1, RNF214, HSPG2, CARM1, AFG1L, ACTR2, BOD1, DFFA, ZCCHC7, SRCIN1, DESI2, NUP35, FBXL18, GUCY1A2, RAB33B, MCM4, NDUFS7, BCL6, ERICH1, ZMAT5, MRPL39, MYG1, MLST8, DUS2, ESYT2, CNOT11, UBE2N, TP53TG3B, TCEA1, NUDCD1, DDX19A, TSEN54, KIF5C, SLC30A6, CSNK2A1, FOXA2, AHCTF1, SLC35F5, CIAO3, H2BC12, CLINT1, STK17A, TNFRSF12A, EIF1B, RPS20, IBTK, PPP1R7, ZNF749, LMBR1, FEM1A, RAD51B, USP30, PDE4DIP, SAE1, CYC1, ANKRD11, CHCHD4, AGO2, MTHFD1, ANKMY2, GPR39, GLOD4, ARL4A, EXOG, ORC4, UBAP2, WDR90, TMEM94, MAP2K2, ATOSB, TXNL4B, DYNLL2, GUSB, AKIRIN2, WDR1, AKT2, MRPL11, PARK7, METTL3, TSR1, LIMS1, PUM2, SH3BP5L, CFL1, MAGOHB, ZNF624, FBXO38, RSRP1, DNM1L, OTUD4, DIAPH1, FBXL20, SUPT4H1, SPATA33, MED15, COPS7B, SMG8, TOP6BL, PPP1CA, URB2, TOP3B, UCK1, UQCC4, CTNS, KPNA2, IFRD2, BAP1, ZNF567, NMNAT1, SLC17A7, SMARCD2, SPEN, COMMD9, GIPC1, NAA38, CAPNS1, TBC1D7, CD2BP2, DPH1, LMNA, PCIF1, BBS1, USE1, HSPBP1, FOXJ1, EIF1AD, ZNF554, CSNK1A1, PLEKHH3, PSMF1, MTSS2, MEF2D, RAB35, RDH14, EXOSC7, SKA2, TCF25, EDEM2, CAGE1, HSP90AA1, PLLP, GAPVD1, CNOT6, NDUFB3, P4HB, ARRDC4, AKIRIN1, LAMTOR3, XKR9, CUEDC2, CDK5, DPM2, CINP, PRRC2B, LRATD2, MTBP, PLAA, ZNF628, DCLRE1B, GALK2, CPSF1, EHD1, STX16, NOP53, SEC24D, ADD1, ZNF16, UBXN7, FBXW11, SCO2, E2F6, H2AC4, NPLOC4, RAB29, ACTB, POLD1, PSMD12, DNAJA1, PCMTD1, USP34, B3GALT6, ARHGDIA, PDIA4, SFSWAP, DYNC2I1, RFXANK, TTC28, CA11, PMEPA1, ZNF337, CCDC85B, ADAP1, GAA, SIGMAR1, MKKS, FLNB, COA6, TMEM115, MAPK1IP1L, SESN2, IRF3, ALG8, PSMC4, FARSA, TENT5A, HEXIM2, TRIO, MRPS18C, AGAP3, HEATR5A, GCC2, DNAJC14, SPECC1L, NFATC3, RAB12, HNRNPA1L2, PLEKHJ1, TBC1D16, PRKD3, HERPUD1, FBXO48, USP48, KCTD2, DIAPH3, MEGF6, TNS2, NOC2L, UBE2Q1, KNL1, SLC35E3, HLCS, SGCA, NFE2L1, PTBP1, GRSF1, ARV1, COQ7, TMPO, UBE2G1, SGTA, IBA57, KIAA1191, DIDO1, LRRC61, HM13, TAX1BP3, CRTC1, ERH, DRC11, CTBP1, EMC3, SREK1, ZNF724, SYDE1, DHX33, YJU2, DEPDC5, PPP2R5C, DNAJA2, BAGE, NFATC4, ANKH, TLE1, EME2, GSK3A, MAFK, ZNF239, ZNF853, LGMN, EPS15L1, KAT6A, CLDND1, SRSF2, JMJD4, CYREN, CBX8, TAF4, PSMC3IP, ADGRL1, TMEM209, SLC37A3, H2AC7, PDE4A, SPTBN4, PIGQ, SHCBP1, PAK2, RBM42, NICN1, IRX2, GFUS, SYNCRIP, FAM53C, TGIF2, SNF8, NAT9, PEBP1, ACOT11, SLC68A1, RPS6KA5, FOXH1, SMG1, DOCK4, ZNF230, UBE2D1, STEAP4, CAMLG, TMEM131, TPTE, TLE2, RPS27A, ATAD2, RYK, UBE2H, DDX1, ARRB2, WASF1, LOC389831, SUGP2, TACO1, AUTS2, NPTX1, CLUH, APIP, PTGES3L, NDUFB10, VPS13D, MBD6, HSPA13, GABPA, INSR, PER1, LSS, SP1, AXL, JOSD2, PPM1A, AIP, DYNC2LI1, CLXN, MPG, WDR24, EIF1, TRMT5, LRRFIP1, ZNF546, SNRPB2, REXO2, PPP2R5B, KIF6, ARID5A, ZC2HC1C, ZNF664-RFLNA, NUDT8, TUBG2, RPS3A, DPF1, MAN2C1, ANKRD39, GPBP1, TRPC4AP, CCDC28A, BMPR1A, RPS21, PATZ1, STAU2, ZNF180, C1D, CIC, TIMM22, RBM24, INTS9, DNLZ, ZNF274, ZFR, DUT, WARS1, EEF2, ANKRD42, MZF1, KCTD10, SCRIB, ASH1L, IQCH, RUNX1T1, TAOK3, JARID2, CNST, FANCD2, RGS7, TMEM74, DNMT1, MNT, INTS1, FAF1, UCKL1, AHCYL2, DCAF10, DAGLA, DNM1, ABLIM2, GTF2A1, CKAP5, HDAC4, USP31, ALKBH8, ARHGAP39, PAFAH2, GARIN2, CCDC85C, SUSD6, FSTL3, SETMAR, TMOD3, THTPA, ISY1-RAB43, ZNF770, GPR108, AKAP1, EPS15, PDCL3, ECE1, NUMB, CYP2R1, PPP2R3A, C1orf159, ACLY, RAB6A, LSM7, KLHDC10, EXO1, SECISBP2, ORMDL3, FIZ1, ZC3H3, FHIT, SMIM13, HYCC1, KLF6, RANBP9, CD59, NDUFV1, H2BC11, KDM6B, CTF1, DDX47, RNFT2, NRSN2, KLHL24, PES1, TOX, SKIL, FOXG1, SPOPL, WDR36, ALKBH3, PCDH10, PWP1, FSD1, TBP, NET1, MTF1, C18orf21, UBA52, PABPN1, DDIT3, NUDT21, MYO1C, SPG21, ROMO1, JUNB, BAGE3, IER5L, CTSH, TBC1D8, ZDHHC14, ZFP36, GOLGA1, NAA35, PTMA, RANBP1, SBNO1, UBC, ZFAND2A, TRAPPC4, MPHOSPH10, RBM7, PET100, ZFAT, CBX1, KLF3, ANKRD50, AP2S1, ADGRV1, BOLA1, QRSL1, WASF2, EIF2B4, CEP41, MTERF4, ZNF225, ZNF200, RAD54L, ATXN2, MEAF6, PLS1, GADD45B, FAM110A, OSBPL11, WDTC1, IRF2BPL, TCF12, C8orf76, IFT81, PTEN, NFKBIB, POLRMT, TOR1A, ZNF232, ZNF335, TERF2, HEATR6, GPD1L, PRKCI, CCNC, UBIAD1, SMUG1, CLEC16A, DRG2, PPP1CC, BFSP2, VDAC2, RPS19, TMEM41A, BLOC1S5, EI24, GRAPL, CDKL3, VPS16, PIGL, TNK2, SPATA20, RICTOR, CTNNA1, PNRC1, ATXN7L2, EGLN2, SPRED1, ST3GAL2, GPT2, UNK, HIKESHI, SLC39A13, PRR14, DNAJB6, POGZ, DPH2, FBXO46, DDA1, SAMD4B, ZNF2, ZDHHC11, HNRNPDL, TSLIG3B, BRD10, SURF4, ANAPC2, DDX55, FLNC, KMT2A, TRABD, ZNF829, TRIM43, KDM4B, MANF, FOXK1, PAGR1, TMEM11, KHSRP, TRNP1, TRIM41, BANP, ACP6, CROCC, MKRN2, PSMD2, HSPA8, METTL8, SEC16A, REEP3, PAFAH1B1, PARPBP, ZSCAN22, ECD, CDK9, PDRG1, WDR53, CPPED1, DORIP1, AHSA1, RLF, MSL2, DGAT1, ENTREP3, PAPOLA, EMG1, CEP295, ZNF205, PDCD5, RNF10, TCEA2, FAM120B, UBE2G2, MTCL1, WDR43, SNRPB, FEN1, CNNM3, ZNF395, CCDC86, PIP4K2B, RPS10-NUDT3, RAD18, AZIN1, CCDC57, USP22, RRP15, COPS5, ZER1, ARHGAP42, STK11IP, CIRBP, CANX, ISY1, TBC1D17, EGR1, RBBP5, SLC38A7, HSD17B12, PURG, RMND1, ZNF317, ZYG11B, SUCLG1, CSE1L, ZNF354B, RANBP10, CEP89, CFAP99, MTX3, TMEM120B, PLIN2, PLD5, NPL, MTIF2, DNAJA3, FAM220A, FOSL1, NUDT16L1, SNX12, VAMP3, SMG9, RPS26, TMUB2, NUP214, TLE3, PPDPF, MIMS1, FAM204A, VRK1, RPL35, RTF2, ZNF25, NTHL1, ZSCAN2, RAB1B, TAF6L, BLCAP, XRCC2, CAPZB, C19orf67, M6PR, CTPS1, ZNF768, ZNF527, PRIM1, PLEC, CDK17, LTA4H, SLC39A6, TOP3A, GM2A, ZNF569, MED24, NFXL1, PDE6D, ZNF211, VPS13A, ATP6V1F, ITGAE, VPS45, PDK2, RARS1, GPR132, RGS12, NR1D2, DNAJC12, SMARCD1, ZNF581, HNRNPUL1, PANK3, RALB, PPP1R12B, VIRMA, NUP54, MNS1, NRDC, PHF21B, TMEM237, SP3, PACRG, PIGV, ZNF721, PPIL2, GPR84, EZH1, ABCA7, ELOC, HIVEP1, SLC22A23, CCNL1, CDC42BPA, ZNF668, ZNF383, HEATR3, CDC45, PSMC5, NSD3, TSSC4, CCDC77, MRPS5, TRAPPC5, LMAN2L, TM9SF4, SIK3, ZNF221, ATL3, CCDC90B, MED9, CDK5RAP1, CPEB4, GOLM1, INTS10, TBCCD1, TZMP1, RB1CC1, LMBRD1, UBE2Z, NRTN, ZSWIM6, UBXN8, HCFC1R1, ZBTB17, POU3F1, KPNA1, DYNC1H1, TLE6, PIAS4, MCAT, KAT8, STK25, GFPT1, ZNF286A, RNF38, IPO8, ATXN1L, CACFD1, CC2D1B, ELL, IMP4, SNRNP70, DERL1, OLFM2, JPT1, ZNF354A, ABCB1, INCENP, NEURL2, ACAD9, EXOC4, PDE8A, QSOX2, ARHGEF10, TM9SF1, FAN1, TMEM245, GZF1, CMTM3, SRI, SDHA, GIGYF2, TWSG1, UBE2R2, ALKBH5, ADCY8, IL4R, CBX7, BCAT2, ROBO1, METTL23, SGMS1, KCTD21, YPEL1, TTLL9, ZZZ3, CYTH1, ERF, MDH1, PNPLA6, TTC31, IGSF9, SLX4IP, CANT1, ATP5PO, TRIB1, BRD9, SPTBN1, FXN, MOB3A, MALT1, DMTF1, C1orf35, ZNF790, ARHGAP5, MYBL1, CSTF2T, FJX1, C16orf86, WWP1, SMIM19, TOR1B, SRRM2, ZYX, GTF3A, FBXO11, STX10, PABPC1, VPS25, ZNF420, FOSB, MRPL40, DDX23, PUSL1, TP53BP2, CRTC2, PABIR1, GNAS, SP4, XAB2, GPR137, PAPSS1, ILF3, ZNF354C, MRPL36, ATP8B2, CCDC117, CKLF-CMTM1, SLC7A5, AURKAIP1, TTC7B, RAB11B, TIMMDC1, RSPRY1, TMEM250, KHDRBS3, PDE12, SLC25A44, FADS3, POFUT3, HDLBP, EGLN1, CAPN10, ELP6, UBTF, STIP1, TEAD4, PHF23, MRPL28, ZNF263, CCDC124, SERTAD3, GIT2, ARL10, FSAF1, EGR2, SLC35A1, MYBL2, SFRP2, REXO4, ZNF32, DPP9, PLEKHA8, RFX1, CMAS, COLEC11, GGPS1, TEPSIN, ILRUN, SIPA1L3, FLYWCH1, MUC4, WDPCP, FAM193B, SNX29, TRMT10B, TAB3, TRNAU1AP, IRF2BP1, ADCK5, DHX8, SP2, NAGPA, TOGARAM1, ZBTB14, EXOC2, SAMD12, PARN, TMEM263, MED13L, TBC1D2B, CYCS, IQSEC1, AKT1S1, VPS28, ZNF133, SNRPF, MED27, KLF10, ZNF384, EXOC6B, UXS1, CDIN1, GCLC, DUS3L, MADD, ACSBG2, LPP, BOP1, LRIG3, THBS3, TRAP1, FSCN1, ODC1, THBS2, MBD3, GRIA1, PHF13, ZNF507, SOX12, EEF1D, RSL1D1, PCBP2, MTHFSD, CLP1, TUBB3, THAP1, SMAD5, GYPE, ENTR1, RWDD1, TMEM143, IRF2, CHTF8, CRY1, THSD7B, LAMB2, RMC1, ZRANB1, DMAP1, HCFC2, TMED10, CCNA2, HAPSTR1, COPG1, SLC4A2, ZBTB18, TBL3, MAP2K7, TELO2, FANCI, HNRNPL, SLC35E2B, DPM3, ZFP41, TMEM161A, RRM2, FARS2, VTI1B, RPL8, TTBK1, MRPS25, TMEM70, KIF2A, LEMD2, POMT1, TIMM13, KDM7A, CHEK2, MMAA, PTDSS2, MAP3K10, EED, PTPN1, PLXNA1, SPC25, GOSR2, ABTB1, C6orf52, PABPC4L, C19orf53, PSMC3, KANSL3, MELK, CCDC191, CRBN, FITM2, CAPN7, ADPGK, NAB2, ACAT2, TOR1AIP1, SCAMP4, TCP11L2, PIH1D2, PPM1D, UBE2C, SF3B2, CCDC18, TEX22, PRKCSH, JRK, TMEM230, AKAP8L, UTP18, TFAP2A, COPS7A, ALG10, WIZ, BRD3, SAP30, TBK1, KIF15, LUC7L, NSFL1C, RNF145, RECQL4, ISCU, MAP1LC3B, TMEM248, MRGBP, NPEPPS, INTS12, PSMA6, RNF24, RBBP9, RPS3, SURF6, POLR3B, CAMSAP1, TRPV4, NOB1, TUT1, FGFR1, MRPL44, ALKBH7, ZNF268, HS3ST6, APBA3, UQCC6, PCK2, SMIM14, RBM17, CCDC150, RMND5B, ZNF691, WRAP73, ADAT2, ZNF143, SLC27A4, TMEM127, H2AJ, CPSF2, STAU1, DEK, CCDC80, ACTR3B, SEC13, ABCF2, PRKAA1, RRBP1, CHTF18, ZNF165, PDPK1, TBC1D20, XXYLT1, ING5, PTPN21, CHD4, XRN2, DENND4C, ZNF24, ERN1, PARD6B, OPCML, ATP6V1D, DCAF8, SAP130, GID4, PCMT1, DNAJB12, CNP, POP4, PPP1R12C, LRPAP1, PROC, GSTZ1, ZHX3, CCDC12, PAICS, GSR, YY1AP1, CTNNB1, PTK2, RPL41, MRPL55, SMARCAL1, THRAP3, ARHGAP11B, MXI1, E4F1, NDUFS3, CBY3, YY1, ZBTB7A, ZSCAN5A, SPACA9, METTL15, SPRY3, ETF1, MYL6B, CPNE7, SEPHS1, NME1, CDCA5, SRPK1, ESR2, NUP153, MSRA, IGFBP7, UNG, SEPTIN9, TMEM235, FOXO3, PPP6R3, ZFP90, UBAC1, RPAP1, LTBP4, AKAP8, MED6, CLPTM1, ACTN4, PEMT, OSBPL9, COG4, SYT7, IL17RD, DPF2, RACGAP1, TCOF1, NANOS2, PGM2L1, NAA50, ZNF414, FRG1, HMGXB3, PRDM15, WDR18, SRP9, OR1Q1, SPPL2B, RNF130, SRD5A2, ZNF850, STK32C, GRB2, ELF2, SLC25A3, KDM2B, USP10, RFC2, CSDE1, DPH3, SNX5, TK1, ANKRD12, KSR1, CCDC110, DBN1, ZMIZ2, H2BC21, RAB1A, CCDC126, STMN3, MITD1, RRM1, DPY19L4, TRMT44, B3GAT3, SIK2, MRPL20, HES1, TRDMT1, C8orf44-SGK3, SRL, EXOC8, BABAM1, PDIA5, L3MBTL2, CORO1B, ADIPOR2, NDUFB6, ZW10, CFAP418, ZNF512B, HDAC5, FAM222A, MED11, SMAP2, BRMS1, BCL2L1, SHARPIN, SPECC1, ENTPD2, NCLN, CDYL, DFFB, CD47, EXOSC9, MYLIP, OSCP1, HACE1, ACBD5, IGF2BP3, NCBP3, NR2F6, ILDR1, ESRRA, MRPL16, H3-3A, MYOZ3, SHLD1, PRKCG, RPGRIP1L, SLC35B4, ZNF329, TXNRD1, OTUB1, LRRC41, AGAP1, CDCA4, AP5S1, TBPL1, NAA15, TXNRD3, TCFL5, ZNF524, EXOSC4, WDHD1, FBXL6, CCNI, ERMAP, ACKR3, CORO1C, ZKSCAN2, GPBP1L1, ZSCAN30, MXD3, XPO6, HDGFL2, ACTR3, BMS1, RPL29, GARNL3, TMEM222, GGA1, RPIA, TPGS1, C2orf76, FBXO33, USP21, COQ4, DAGLB, PHF12, PSMB7, DCUN1D1, PPP3R1, COPS8, GMCL1, PIK3CA, ELP2, GMPR2, R3HCC1L, TRMT61A, LANCL2, MFAP3L, CGGBP1, RSU1, NCAPH2, PNKD, OGFR, HP1BP3, ITPR1, ZBTB4, WAPL, OVCA2, APPL2, RRAS2, ZNF766, IDE, SF3A3, ANKRD40, SLMAP, NR3C1, INO80E, RCOR1, DNAAF11, RANBP2, ZBTB37, ZNF276, AIRIM, RPS6KB2, NSMCE2, CCDC66, MAU2, ACTL6A, GLI1, TNKS, ILKAP, CYLD, EML4, MRPL21, USP5, PANK4, XPNPEP3, FOS, TNIP1, CDK10, YJEFN3, LMNB2, TRIP4, CHMP7, PNN, NOL4L, EXOSC2, JAG2, NISCH, TEX14, MCRIP1, VAPA, ATP23, CCDC93, ZNF706, CBLL1, PPP1R14B, STK40, MAX, ADAM22, CHCHD6, NOL7, MYT1L, TRAPPC3, RTEL1, RPP40, DOHH, BTRC, WNK1, HAUS8, RANGAP1, YIF1B, NAA60, BOK, SH2D6, CASP8, WDR5, ABCB8, ZMYM2, DNAJC28, CDC34, ARPP19, ARSB, IRX5, RPS23, MRPS23, THOC3, RBL1, TBX6, ESPL1, PRPF31, WDR31, TUBB4B, SAMD1, EIF2S2, ZNF696, DLST, MYORG, PGS1, FBXW5, ABCC5, WDR82, ELOB, MRPL24, SEC14L1, RAP2B, SIX5, INTS6, PCM1, SLC9A1, EIF3H, STON2, ZC3H8, ZNF45, CDT1, SIPA1L2, NKIRAS1, MTR, FADD, ACTG1, ALDOA, RETSAT, ZFHX2, RAD51AP1, ASXL1, SPATA2, ACSF3, MFN2, RAD51AP2, SYCE2, UBR5, FBXL19, PIGX, TTC16, HIGD2A, YIF1A, CUL3, TSN, ARHGAP44, XPOT, CYB561A3, CWH43, HEXIM1, PCDH18, PTPN4, LARS1, MCRS1, ATXN1, THAP11, BZW1, UBTD2, FNBP1, TMEM170B, SAMD4A, GTF2A2, ARID3B, NELFB, IPO7, ZNF652, INSIG2, SNAPC3, NEMF, ERO1B, OXR1, EHMT1, QTMAN, RPS7, STK35, WRNIP1, DNMT3B, SYMPK, SPAST, ZNF419, ACTR8, EIF3B, LNPEP, PHB1, MRPL23, ZNF837, ODR4, H2BC18, CTXN1, SIRT5, CRK, ARL4C, GMPPA, SPRY2, IFT56, U2AF1L4, ASPHD2, PRMT6, TMEM132B, SIRAL1, PELI1, LUC7L3, PAFAH1B2, SPIDR, ANAPC11, KCNN1, CDK5RAP2, CSTPP1, ZNF260, YIPF2, APBB2, ZC3H6, MORF4L1, MFSD11, OSBPL3, MSH3, NPM1, EMSY, CSRNP2, TDRP, SPIRE2, RBL2, KAT2A, TPRG1L, CC2D1A, POLR3A, IFNGR2, CD2AP, VPS37D, TXNDC17, TRAPPC9, NUP85, GPATCH8, RNF139, AGTPBP1, FCSK, SSR2, TRIOBP, DHX30, CATSPERD, RABL6, LSM12, UBE4A, FMN2, ZNF862, IST1, ANGEL1, TBC1D31, TAF2, SNX16, HIP1, ECH1, UBE2J2, FBF1, ATP6V1C1, ACYP2, METTL17, DDX49, USP39, DCP1B, HMGA1, DCP1A, SSBP2, FNTB, NOSIP, MKNK2, TMEM39A, USP32, EXD3, BIRC5, DCTN6, GNA12, CYRIB, KDM2A, RAVER1, PXDNL, SELENOW, GTF2E2, ZNF227, PHGDH, NOPCHAP1, POLR1G, ZNF787, ADO, NUP205, ATG16L2, LAMTOR2, SRP72, ANGPT1, URI1, BUB1B, BRF2, CHMP2A, YBEY, CENPU, PPRC1, SEPTIN10, CLPTM1L, SEMA3D, LHFPL7, CNEP1R1, TAF12, NUTF2, MAGI1, KLF4, ATP6V0D1, POLG, RFC5, ZBTB38, ALG3, MTOR, SSH1, ZFYVE1, NMT1, TIGD1, CNOT4, ANAPC5, PIM1, RPS14, JDP2, C7orf25, METTL2A, KMT2B, CREBRF, POLA2, ZNF740, BIRC6, DNAJC17, RNASEH2C, WDR89, TXNDC9, CWC25, B4GALNT4, HERC4, ZNF217, LLGL1, RAB5C, DTNBP1, ARHGEF39, SIGIRR, CALCOCO2, SNX8, PSMD11, BCAS3, MUC5B, NEDD8-MDP1, TEAD3, HACD2, H2BC17, POLR2A, PSMD4, MGRN1, MAP3K12, MAPK10, SARNP, HSD11B1L, PUS1, ANAPC4, SNX14, GGH, SUMO2, ZCWPW2, ANLN, WDR54, WDR37, RCE1, LPXN, SIRT6, PRCC, TMUB1, MAF1, MAP3K3, STK11, TMED9, RPL12, WDR4, GSPT1, TRAF7, LSM1, KAT7, CCDC25, ARRDC3, KATNB1, OGFOD3, DNER, DDRGK1, CDKN2A, UNKL, SART3, BLOC1S2, CEP162, EIF4EBP1, TMEM33, KNOP1, CASZ1, STOML2, MEMO1, PINX1, TJP3, POLD4, LTO1, EMX1, TRAM1, TMEM129, IGSF8, ING4, PAFAH1B3, IFTAP, TMEM217, KANK1, SRR, ZNF461, PSMB5, POLR2J3, ARF4, NOM1, CBL, ZFTRAF1, RBCK1, NTAN1, CHMP4B, TNFAIP1, SPRED2, LMTK3, HNRNPM, LMAN2, ZNF689, CHCHD5, HNRNPF, PIERCE1, FAM234B, NUF2, NETO2, PKMYT1, NELFCD, ZNF485, ATP13A1, OSR2, EIF2B1, CALCOCO1, CMPK1, DHX40, PANK2, ZNF576, MOK, TTYH3, ZNF773, RPL36, SMARCA2, SNRPA1, SEL1L, COIL, STAT1, SMIM24, ZC3H11A, GNAO1, TLE4, CBX5, YWHAQ, EPC2, RIPK1, BRMS1L, NCDN, WBP2, C11orf24, VEZT, ANKRD30BL, ACTR1A, RNF34, PRDM4, DSTYK, GINS3, MED23, S100PBP, ENTPD6, FAM111A, KLHL20, SEC24C, TSC1, GDAP1, UFSP2, RFX3, CREBBP, ERCC1, PIM3, MGAT1, C6orf62, FAM219A, ABI2, GTF2I, C15orf40, WASHC4, CARS1, ZC3HC1, ATP13A2, H2BC26, CEP250, STX1A, IPO13, CATSPERG, SLC25A19, ZNF8, UBALD1, ABL1, RIDA, OPA1, SNRK, ZNF692
